Paper: PMC7246153
Source: Rummagene, which extracts columns of genes from supplementary tables. Genes are given as human symbols even where the study used another organism, and not in the table's order.

Column: v1.xml-Table_1-Name
Genes (16): CCL2 CCL3 CCL4 CCL5 CXCL10 CXCL11 CXCL12 IL10 IL13 IL17A IL1RN IL2 IL27 IL4 IL5 IL6

Column: v1.xml-Table_1-Alternate_name_1
Genes (5): CCL17 CXCL13 CXCL9 ICAM1 SERPINE1
